Source: Rummagene, which extracts columns of genes from supplementary tables. Genes are given as human symbols even where the study used another organism, and not in the table's order.

Genes (45): BCL2, ATG9A, ATG2A, ATF6, PIK3R4, ATG4D, CDKN1A, BECN1, UVRAG, ATG4C, ATG13, SIRT1, ATG10, RHEB, RPTOR, ATG16L1, HIF1A, ATG12, ATG7, ULK1, MAP1LC3B, BNIP3L, SIRT2, DAPK1, PINK1, ATG2B, ATG14, USP10, CALCOCO2, ATG3, CAMKK2, GABARAPL2, ATG5, RB1CC1, TSC1, SQSTM1, HDAC6, LAMP1, ERN1, ATG4A, GABARAPL1, ATG4B, GNAI3, PIK3C3, ULK2
Column: DataSheet1.xlsx-45-gene_list-Unnamed_1

Genes (146): SESN2, SESN1, ADRB2, NPRL3, PARK7, C9orf72, PIP4K2C, OPTN, RFPL4A, NPRL2, TPCN1, PIP4K2A, BNIP3L, TRIM22, SLC25A4, RFPL3, RNF152, HSPB8, HMGB1, WIPI1, SNX7, TRIM5, CALCOCO2, ROCK1, MAPK3, CCNY, SUPT5H, PRKAA1, PRKD1, LRRK2, TSC1, MAP3K7, CAMKK2, PAFAH1B2, ULK2, DHRSX, PINK1, TP53INP1, RFPL4AL1, ULK1, IKBKG, ATG13, TSC2, TRIM13, BECN1, LARP1, RIPK2, PIP4K2B, VDAC1, STING1, IRGM, SPTLC2, TRIM58, IFNG, TRIM21, HTT, CERS1, LRSAM1, UVRAG, BAG3, DCN, LACRT, CDK16, KDR, TMEM59, RB1CC1, RUFY4, MEFV, RAB3GAP1, ELAPOR1, SMCR8, SNX4, STK11, RFPL1, RAB3GAP2, NOD2, SCOC, TICAM1, WDR45, ATF6, RALB, PRKAA2, TBK1, MID2, IFNB1, FLCN, TRIM38, DEPDC5, MTDH, TLR9, TRIM68, RNF31, ATG101, FBXO7, TRIM65, WAC, EPM2A, MOAP1, SH3BP4, SNX18, SH3GLB1, AMBRA1, ATG2A, IL4, ENDOG, KAT5, TFEB, VPS13D, FOXO1, PIK3C2A, ZC3H12A, HMOX1, UFL1, TRIM8, DAPK1, RFPL2, BAD, HIF1A, NOD1, FYCO1, PIK3CB, ORMDL3, BCL2L11, PIM2, SLC25A5, GPSM1, SPTLC1, SIRT1, PRKN, TOM1, PLK2, SVIP, BNIP3, TRIM34, FOXO3, PLEKHF1, GSK3B, TRIM6, PLK3, GSK3A, TRIM32, ATG16L1, SESN3, WDR24, SNX30, GNAI3
Column: DataSheet1.xlsx-146-gene_list-Unnamed_1

Genes (87): BCL2, USP30, MTMR9, RRAGA, SNRNP70, TSC2, ADRA1A, LRRK2, QSOX1, MAGEA3, NRBP2, TIGAR, SNCA, UBQLN4, GOLGA2, HTR2B, EIF4E, GATA4, WDR6, DAP, SLC7A5, VHL, MT3, PIK3CA, TSC1, MTM1, SMCR8, SCFD1, MCL1, TMEM39A, LEP, CTSA, TREM2, FEZ2, NPC1, SIRT2, AKT1, MLST8, TSPO, EIF4G2, TAB2, IL10, KIF25, EHMT2, RNF5, PINK1, PTPN22, RNF41, ZKSCAN3, RASIP1, TP53, TLK2, FOXK1, CLEC16A, USP36, MTOR, MET, WASHC1, TAB3, EIF4G3, RUBCN, LEPR, CHMP4B, STAT3, RPTOR, HGF, DAPL1, KLHL22, MAGEA6, BMF, CHMP4A, NUPR1, FOXK2, MTMR8, TBC1D14, HERC1, SEC22B, POLDIP2, FEZ1, IL10RA, BECN1, CPTP, LZTS1, KDM4A, PHF23, EIF4G1, HMOX1
Column: DataSheet1.xlsx-89-gene_list-Unnamed_1

Genes (349): PRKAA1, ATP6V1B1, BAG3, EXOC7, PLEKHF1, SH3BP4, MTMR8, TBC1D14, MTMR9, ERCC4, ROCK1, HTT, SLC25A5, MAGEA6, TRIM13, VPS26B, USP10, SESN1, BAD, MAPT, TP53, AKT1, ACER2, ATG13, VPS13C, SNX18, MEFV, IRGM, VPS29, EIF4G2, TBC1D25, DAPL1, IL4, TRIM58, RFPL1, TP53INP1, TBK1, ATG14, ATF6, FKBP8, LARP1, MTMR4, CHMP4A, PIK3C2A, LACRT, UBQLN1, TRIM32, RFPL4A, ATP6V1E2, CASP3, MFSD8, PRKAA2, SNCA, SREBF1, TOM1, SESN3, LAMP3, PYCARD, CDK16, TLK2, FLCN, IFI16, TRIM6, CERS1, ORMDL3, SNX30, DNM1L, WDR45, TLR9, FBXL2, SIRT2, MAPK8, TRIM22, TSC2, SIRT1, CSNK2A2, STING1, BOK, CTSA, HIF1A, CLEC16A, RNF41, CALCOCO2, RRAGA, CDK5R1, ABL1, SREBF2, MTCL3, VPS13D, ATP6V1G1, VPS35, WDR41, SCOC, RAB39B, HTRA2, SH3GLB1, ULK1, FBXO7, SCFD1, RALB, FYCO1, MLST8, ATP6V1D, HSPB1, RRAGD, EEF1A2, ATM, GFAP, BMF, ATG2A, ULK2, MTMR3, FOXO3, PIP4K2C, ATP6V0E2, LEP, NPRL3, MOAP1, WASHC1, TMEM39A, EIF4E, TRIM65, SNX5, TECPR1, NOD1, RIPK2, RUBCN, TRIM8, SNX6, LEPR, EXOC8, NLRP6, PIM2, ATP6V0A2, PINK1, HGF, ATP6V1A, CHMP4B, DAP, HAX1, TPCN2, TRIM68, ABL2, RHEB, WAC, SLC7A5, MTM1, GATA4, KLHL22, TREM2, CAPN1, DAPK1, ATG16L1, LRRK2, RAB8A, DEPDC5, SNX4, EXOC1, ATP6V1B2, KDM4A, RNF152, FOXK2, KIF25, MID2, CISD2, ATP13A2, DEPP1, CRYBA1, BNIP3, GAPDH, ENDOG, MTCL1, LZTS1, RFPL4AL1, OSBPL7, BCL2, UFL1, BCL2L11, NUPR1, ADRA1A, BNIP3L, EPM2A, SNX7, EIF4G3, MAP3K7, TRIM38, MTDH, DDIT3, ATP6V0E1, ZKSCAN3, CISD1, NPC1, DCAF12, FZD5, RASIP1, PARL, GPR137, ATP6V0C, ERN1, TIGAR, USP13, ITPR1, PRKD1, PIP4K2B, DRAM1, KAT5, KDR, EEF1A1, SESN2, PIK3CB, ATP6V0D2, DHRSX, IL10RA, FBXW7, BECN1, SPTLC1, ZMPSTE24, CCNY, NPRL2, KAT8, POLDIP2, TMEM59, ELAPOR1, CAMKK2, NOD2, EXOC4, ATP6V1E1, CPTP, TSC1, PSAP, ADRB2, MAPK15, GSK3B, PIK3R2, SEC22B, HMGB1, PIK3CA, RNF31, PTPN22, RAB3GAP2, TRIB3, TSPO, TPCN1, ATG12, UCHL1, ATP6V0A1, ATP6V1C1, ATP6V0B, MT3, WDR6, GPR137B, TAB2, TICAM1, GOLGA2, KEAP1, ATG101, LRSAM1, RB1CC1, RRAGC, CLN3, CDK5, RUFY4, USP30, QSOX1, IFNB1, PARK7, PLK2, VDAC1, TFEB, CAPNS1, STAT3, FEZ2, SUPT5H, CTTN, VHL, UBQLN4, SPTLC2, TRIM34, FEZ1, SNX32, HMOX1, IL10, SNRNP70, WDR24, WIPI1, SLC25A4, RAB3GAP1, IKBKG, RNF5, MCL1, PLK3, ZC3H12A, ATP6V1C2, GPSM1, USP33, PAFAH1B2, ULK3, DAPK3, PRKN, PRKACA, ATP6V1H, DAPK2, EIF4G1, DCN, MET, NRBP2, IFNG, HERC1, GBA1, RPTOR, VPS26A, HDAC6, RRAGB, C9orf72, MTCL2, OPTN, PIP4K2A, SVIP, RFPL3, FOXK1, ATP6V0D1, PIK3C3, EHMT2, NEDD4, FOXO1, TRIM21, PHF23, PIK3R4, MTOR, ATG5, UBQLN2, AMBRA1, USP36, SMCR8, TAB3, UVRAG, HSPB8, EP300, MAGEA3, GNAI3, DRAM2, RMC1, STK11, TRIM5, MAPK3, HTR2B, ATP6V1G2, RFPL2, GSK3A
Column: DataSheet1.xlsx-351-gene_list-Unnamed_1

Genes (221): MTMR14, ATIC, PEA15, TSC2, DNAJB1, PIK3C3, VMP1, BNIP1, ATG12, VAMP7, CCR2, EIF4G1, WIPI2, ST13, CDKN1A, RAB11A, PRKCQ, ULK3, BIRC6, BAG1, CASP3, NAF1, CTSD, BAG3, ATG10, PTEN, CTSL, FOS, WDR45, ATG9A, RAB7A, PEX14, BNIP3L, SAR1A, IKBKE, RUBCN, MAP1LC3A, ERN1, CAPN1, IKBKB, HSPA5, GNAI3, RAB5A, SIRT2, LAMP2, PIK3R4, PRKAR1A, TM9SF1, IFNG, GAPDH, SERPINA1, RPS6KB1, CTSB, RB1CC1, CANX, CFLAR, NPC1, CHMP4B, DAPK1, ATG4C, APOL1, CDKN1B, NCKAP1, TSC1, ARNT, ITGA6, ARSB, MAP1LC3B, DAPK2, EEF2, CLN3, PINK1, HDAC1, FAS, BECN1, WDR45B, ATG2A, IL24, CX3CL1, EIF4EBP1, RAC1, WDFY3, BID, DIRAS3, VAMP3, FADD, NRG2, MAPK3, TP53INP2, RB1, ATG13, MAPK9, SPNS1, HSP90AB1, SESN2, ATG4A, ATG9B, BCL2L1, HGS, NAMPT, GRID2, AMBRA1, SUPT20H, MBTPS2, EEF2K, ITPR1, BAK1, PELP1, GABARAPL2, VEGFA, FOXO3, RGS19, TMEM74, EDEM1, ARSA, P4HB, RAB33B, TP63, SIRT1, HDAC6, FOXO1, CAPNS1, PTK6, ATG16L1, NFKB1, PEX3, CAPN10, LAMP1, DRAM1, BCL2, EIF2AK3, RPTOR, DNAJB9, NFE2L2, CASP8, USP10, ATG2B, ATG101, MLST8, MAPK8, CXCR4, ERO1A, CCL2, ITGB1, STK11, DDIT3, CALCOCO2, PPP1R15A, DLC1, MAPK1, EIF2AK2, ITGB4, PRKAB1, NRG3, ATG3, RACK1, CHMP2B, RHEB, EIF2S1, CDKN2A, TUSC1, ATG5, BAX, SPHK1, GRID1, GABARAPL1, BNIP3, EGFR, HIF1A, CD46, RAB24, MAP2K7, PRKN, SH3GLB1, FKBP1A, MYC, NRG1, CASP4, ATG4D, SQSTM1, PRKCD, RAF1, MAP1LC3C, NLRC4, HSPA8, KIF5B, RAB1A, TP73, ATF6, ZFYVE1, UVRAG, TNFSF10, MTOR, PARP1, ULK1, ULK2, TBK1, CASP1, RELA, ATF4, KLHL24, ATG7, HSPB8, IRGM, ERBB2, GOPC, WIPI1, ATG16L2, TP53, CAMKK2, ATG4B, GABARAP, BIRC5, CAPN2, ITGA3, NBR1, NKX2-3, MAPK8IP1, FKBP1B, GAA, ATG14
Column: DataSheet1.xlsx-222-gene_list-Unnamed_1

Genes (7): CDKN1A, GABARAPL2, ATG7, ULK1, CAMKK2, ULK2, GABARAPL1
Column: DataSheet3.docx-0-Gene

Paper: PMC11381251
